Paper: PMC12419863
Source: Rummagene, which extracts columns of genes from supplementary tables. Genes are given as human symbols even where the study used another organism, and not in the table's order.

Column: ACEL-24-e70151-s001.docx-3-antigen
Genes (10): FAS CD38 CD28 CD27 CD19 CXCR5 CCR7 CD8A IL7R CD4
